Source: Rummagene, which extracts columns of genes from supplementary tables. Genes are given as human symbols even where the study used another organism, and not in the table's order.

Genes (12): BAZ1A, MCRS1, MTA1, TTF2, VPS72, SMARCAL1, SMARCA5, YEATS4, DMAP1, ACTR6, HDAC1, ARID1A
Column: pgen.1000941.s004.doc-0-mammalian
Caption: be involved in ATP-dependent chromatin remodeling were knocked down either by mutation or RNAi (**Table S1**)  Genes tested for effect on L1 survival after UV irradiation. Genes tested for their involvement in L1 larvae survival after UV irradiation. If available, mutant alleles were tested. If alleles resulted in lethality or were not available, we applied RNAi to knockdown gene function. Protein domain SNF2 stands for SNF2 family N-terminal domain (Pfam domain PF00176), ARID stands for ARID/BRIGHT DNA binding domain (Pfam domain PF01388).(0.08 MB DOC)  Click here for additional data file

Genes (12): SMARCC1, MORF4L1, SMARCA2, TDP2, ATRX, EPC1, SMARCB1, BPTF, SMARCE1, PBRM1, POLE3, TTF2
Column: pgen.1000941.s004.doc-0-mammalian_1

Paper: PMC2865526
